Paper: PMC3553241
Source: Rummagene, which extracts columns of genes from supplementary tables. Genes are given as human symbols even where the study used another organism, and not in the table's order.

Column: v1.xml-Table_2-MiHA
Genes (8): CENPM, KDM5D, KRT31, KRT38, NR5A2, SP110, TOR3A, ZNF419
